Paper: PMC12809747
Gene lists read by software from the paper's tables and supplementary files (Rummagene). Names were converted to human gene symbols, whatever the organism studied; row order is not kept.

Column: mmc1.docx-0-Gene
Genes (15): PDX1, POU5F1, PTF1A, SOX2, SOX9, NANOG, NKX6-1, GAPDH, GATA6, CXCR4, TBX3, FOXA2, MYC, SOX17, AFP
